Gene lists read by software from the paper's tables and supplementary files (Rummagene). Names were converted to human gene symbols, whatever the organism studied; row order is not kept.

Genes (5): GAPDH, GSR, IL6, IL1B, ACTB
Column: ijms-23-13554.nxml--Primary_Antibody
Caption: Biotechnology, Inc., CA, USA. The dilution ranges used for each antibody are shown in **Table 3**  List of primary and secondary antibodies used in western blotACTBGAPDHIL1BIL6GSR

Paper: PMC9655466
